Paper: PMC11263228
Gene lists read by software from the paper's tables and supplementary files (Rummagene). Names were converted to human gene symbols, whatever the organism studied; row order is not kept.

Column: 10628_2024_Article_7546.nxml-Table_2-TF
Genes (7): ATF4, CEBPB, HIF1A, JUN, NFKB1, RELA, STAT1
